Paper: PMC12417969 (part 1 of 2)
Gene lists read by software from the paper's tables and supplementary files (Rummagene). Names were converted to human gene symbols, whatever the organism studied; row order is not kept.

Column: BRB3-15-e70857.nxml-TABLE_1-Druggable_gene; BRB3-15-e70857-s001.pdf-118-Druggable_gene; BRB3-15-e70857-s001.pdf-119-Druggable_gene
Genes (13): ALDH2, CALCRL, DNMT1, HSD17B12, KCNJ11, LILRB2, MAPKAPK5, MMP12, MMP3, NEK3, NMB, SIAE, THSD1

Column: BRB3-15-e70857.nxml-TABLE_2-Gene_symbol
Genes (6): CALCRL, HSD17B12, KCNJ11, MMP12, NEK3, THSD1

Column: BRB3-15-e70857-s001.pdf-0-Druggable_gene
Genes (58): ABCA5, ACTN4, ADCY6, ATP1A1, CALCRL, CAMK4, CAPZA1, CCR9, CD8B, CHST12, COL17A1, CSK, F7, FCRL2, FES, GDF7, GGT1, GNRH1, GPM6A, GRIN2D, HILPDA, HLA-DOB, HNRNPA1, HSD17B13, HSPG2, IGFBP3, IL18RAP, IL6R, INPP5J, KCNH2, KCNJ11, KLHL35, LARS1, MAPKAPK5, MECR, MPO, NMB, OLFML1, OLFML2A, PDIK1L, PIP4K2B, PLCE1, PPP5C, PROS1, PTPN11, RIOK1, ROCK1, SCD, SCT, SIAE, SLC16A1, SLC27A4, SLC5A6, SLCO5A1, SOD1, TOP2A, ULK4, VRK2

Column: BRB3-15-e70857-s001.pdf-1-SREBF2
Genes (62): ANGPT1, BMPR2, CAMK1, CAPN1, CCL3L3, CCL4L1, CD70, CDK3, CDKL3, COL6A1, COMT, COQ8B, CYP1B1, DAG1, DDX1, EEF2K, ENPP3, ESAM, FOS, GPR161, GPR65, GSTM4, IRAK3, ITGA3, KCNJ2, KCNK7, KDM4C, KLHL21, LIMK2, LNPEP, LOXL4, LPAR2, MAN2C1, MAP2K3, MAP3K1, MAP4K4, MFSD8, MLKL, MYLK, NDUFAF6, NEK3, PI4K2A, PNP, PRSS22, RNPEP, SIGLEC5, SIGMAR1, SLC16A10, SLC22A1, SLC25A40, SLC2A4, SLC33A2, SLC43A3, SLC4A8, SMN2, ST6GAL1, TGFB2, TGFBI, TYSND1, USP7, WDR5, WNT10A

Column: BRB3-15-e70857-s001.pdf-2-RYBP
Genes (60): ABCB9, ADAM12, BAD, BCAM, BCL2A1, BPNT1, CACNB3, CALU, CCR10, CD40, CD96, CHSY1, CNDP2, COLQ, CTRC, EMILIN2, EPHB6, ERP44, FARS2, FGL2, GRK6, GUCY1A1, HRH4, HSP90B1, KIR2DL3, KLHL28, LARS2, MAP4K5, MFSD6, MLYCD, NME8, NR1H2, NR2C1, P2RX6, PDF, PKN3, PRKG1, PSMB8, PTGDR, PTK2, PTPN22, RTN4, SDC2, SIRT1, SLC16A11, SLC22A15, SLC2A1, SLC7A4, SLCO4C1, SPARC, STK4, TBK1, TLR10, TMPRSS6, TRPC1, TTK, TTN, UGT2B11, WDR1, ZC3HAV1

Column: BRB3-15-e70857-s001.pdf-3-PDE8A
Genes (62): ABCC6, ABCG2, ADAMTS17, ALDH3A2, APEH, BIRC5, CA14, CBR4, CCR1, CCR6, CCS, CD47, CD58, CD69, CDK9, CLEC10A, CNTNAP1, DNMT3B, ENPEP, EPHB2, FKBP4, FKBP7, FKBP9, FSTL4, GPR84, HCN2, HDC, HS3ST1, HSD17B4, IL1RN, KBTBD6, KBTBD7, KLHL29, LACTB, LRPAP1, LTK, MAPK1, MAPK3, MATN2, MGLL, MLH1, MPI, NAPSA, NEK8, NPPA, PI4K2B, PIP5K1C, PLCG1, PPOX, PRSS35, RFPL2, RHD, RNGTT, SLC17A3, SLC5A2, TAP2, TBXAS1, TMX1, TNFRSF8, TNFSF13, TSSK6, UCN

Column: BRB3-15-e70857-s001.pdf-4-PRKAA1
Genes (62): ADAM17, AIP, ALOX5AP, APH1A, ASPRV1, ATP2A3, ATRAID, BRAF, C1R, CAPN13, CASP4, CCND2, CD101, CD109, CD53, CEACAM1, CFD, CNOT6, CXCR2, DKK2, FGFBP2, FNTB, GIPR, GPX4, HIPK2, HSD17B11, KAT2B, KCNC3, KCNK6, KDM1A, KLHL22, KLK14, LAMC1, LEFTY1, LILRB2, LIPE, LSS, LTBP3, MAPK11, METAP1, NECTIN2, NOD1, NODAL, NR1I2, PHOSPHO1, PLA2G4A, PROCA1, PTPN13, QDPR, RDH10, RELA, RHCE, SEMA6B, SLC25A45, SOAT1, STK35, THBS3, TLN1, TUB, UGT2B17, VEGFA, ZRANB1

Column: BRB3-15-e70857-s001.pdf-5-MAPT
Genes (61): ABCB4, ACP5, AKT1, ALCAM, AMY2B, APLP1, ATIC, CASP7, CNR1, COL4A2, CRYZL1, CYP11A1, DLK1, EIF4H, EPHX2, F10, FAT4, GHRL, GPR19, GPX1, HAPLN3, IKBKE, LMCD1, LOXL1, LTF, MAP3K4, MAP3K8, MAPDA, MOXD1, MST1R, MTMR2, NECTIN1, NETO2, NGFR, NR6A1, ODC1, PIK3CA, PIK3IP1, PRPF4, PRSS3, PTGER2, PTGER4, PTH2R, PTP4A1, PTP4A3, PTPMT1, PTPRJ, RAF1, RANBP2, RBM5, SLC12A3, SLC1A3, SLC25A29, SLC4A2, SNAP23, SRPK2, SSH2, STK16, TIMP3, TRIM7, VCL

Column: BRB3-15-e70857-s001.pdf-6-PDGFRB
Genes (62): ADAM28, AKT3, ALDH1B1, BCKDK, BTLA, CAMKK2, CAPN12, CD300C, CDH1, CELA1, CST3, CTSS, CTSW, DKK3, DUSP18, DUSP28, EEPD1, EGF, FASLG, FBLN7, FKBP10, FSTL1, GALNT2, HCAR1, HMGCS1, HSD17B12, HTR6, IL4, KARS1, KDM2A, KLHL24, L3MBTL1, LGMN, LILRA5, LIPC, LRRN1, MAP3K9, MAPK13, MFSD11, MR1, NLN, OPRL1, P2RY1, PDE4B, PLSCR3, PPID, PROZ, PRSS21, PSEN1, PTGDS, PTPN9, PTPRB, RAB35, SIGLEC9, SLC47A1, SMN1, SPP1, TLR9, TRPV6, UCP2, VARS2, WARS2

Column: BRB3-15-e70857-s001.pdf-7-CAPN7
Genes (61): ACP3, ADCY9, ADRB1, AGBL5, ALDH1L2, AZIN1, BCL2L15, BICD1, C1QTNF6, CAT, CD38, CFLAR, CHIT1, CHST10, COL27A1, COL5A1, COPA, DUSP2, ERAP2, ERBIN, ESR2, FAS, FGFR4, FIBCD1, FNDC5, GYPB, H3C4, H4C4, IL10RA, IL27, IL6, ITGAM, KLHL18, KLHL33, KLHL7, LPAR1, MAP2K2, MAPKAPK2, MMP15, NCOA3, NR4A2, OPN3, PAN3, PDE12, PDE6H, PKD2, POLD1, PPME1, PPP3CA, PTPRN2, RIPK3, SLAMF8, SLC11A2, SLC12A2, SRM, TFPI, TOP1MT, TPMT, TRIM38, TRPV2, ULK3

Column: BRB3-15-e70857-s001.pdf-8-KLHL8
Genes (61): AGTPBP1, ALDH1A1, ALDH2, ATP1B2, BLM, BLMH, BTN3A3, CASP6, CD52, CDK10, CHST2, CLCN7, COL1A1, CXCR6, DBH, DECR2, DUOX1, EMC10, ENGASE, F2RL1, FGFRL1, FMOD, GPR75, GRK2, H3C2, H3C6, HDAC4, HSPA1A, IL7R, ITGB2, LAIR1, LAMA2, LCN2, LOXL2, LY9, MIF, MLH3, MUC1, NCEH1, NMT2, NPM1, PARP10, PGF, PIM3, RRM2B, S100A13, SCGB3A2, SERPINB6, SLC16A5, SNCA, STK33, TAOK3, TEX14, TPT1, TRIM47, TRIM65, TTL, UGT8, UQCRC1, USP8, VWF

Column: BRB3-15-e70857-s001.pdf-9-KCNJ15
Genes (60): ABCA1, ADGRE3, ARSK, BMPR1A, BSPRY, CASP3, CCNA2, CD3G, CHI3L2, CXCR1, EFNA1, FCAR, FCRL5, GPX3, GZMA, H1-2, HDAC1, HSD17B8, IFITM1, IGFALS, IL1B, IMPA1, ITGA2, JAK3, LAMB1, LOX, MANBA, MINK1, MMEL1, MTCH2, NCR1, NID1, NOTCH2, NPLOC4, NRG1, OXTR, PDE6D, PDIA5, PDZD2, PGD, PLA2G2D, PLCL1, PLCXD2, PRB3, PRKCB, PRKG2, PRTFDC1, PTAR1, RDH5, SACS, SERPINB10, SIRPG, SLC25A51, SMPDL3A, SYT15, TLR3, TMPRSS5, TNNC1, ULK1, UTP11

Column: BRB3-15-e70857-s001.pdf-10-PRKACB
Genes (61): ADAM22, ADH5, AGPAT2, AHCY, BST1, CA1, CBR1, CD177, CD200, CDK18, CHRNB1, CNR2, CNTNAP2, CP, DUSP23, DUSP7, ELOVL6, EPM2A, FBN2, FOLR2, GPR160, GPR171, GSTO1, HLA-A, HSD17B14, IFNL1, IL40, KCNJ10, KLHL12, KLHL25, MDM2, MELTF, MFGE8, NCAM1, NENF, P2RY12, PHKG2, REL, RPS6KA2, RPS6KB2, RTN3, SCN5A, SCP2, SELENOS, SHARPIN, SLC25A19, SLC29A2, SLC2A9, SLC46A1, SLC6A20, SLC9A1, SMOX, SOD2, SULT1B1, TAB2, TK2, TNFRSF1B, TNFSF14, TPBG, TRPV3, TXNDC15

Column: BRB3-15-e70857-s001.pdf-11-ACE
Genes (61): ABCB8, ACVR1, ADAM19, ALDH6A1, ALDH9A1, B4GALT1, C4A, CAPN2, CBR3, CD200R1, CD37, CD8A, CDK11B, CLCN3, CYP2C8, DHRS13, DOT1L, DUSP14, EHMT2, EPX, GNLY, GPRC5C, HDAC11, HSD17B3, HTR3B, HTRA1, HTT, IFNAR2, IL6ST, KLHL9, KLKB1, LILRA3, LTBR, MMP19, MOCS3, NAMPT, NR2C2, OBSCN, PDCD1, PDIA6, PLCB2, PLCD4, PMPCB, PMS1, POMC, PSMA1, PSMB1, PSMB4, RABGGTB, SLC15A4, SLC25A38, SLC3A1, SLC7A1, SLC9B2, SSH1, TAC4, TAF1A, TLR5, TTBK2, WNT3, WNT6

Column: BRB3-15-e70857-s001.pdf-12-TNK1
Genes (62): ABCA10, ADAM10, ADCY4, ADM2, AKR1B1, AKR1C2, ANXA1, ATP13A3, ATP2C2, BTD, CAMK2D, CAMK2G, CCL25, CD300E, CD59, CDC14B, CORIN, CX3CR1, ENPP1, FLT1, GPR15, GRIN3B, HERC1, HMGCR, JAK1, KDSR, KLHL20, LAIR2, LILRA6, MAP3K10, MARCO, ME1, MEFV, NMUR1, NOTCH3, PARP9, PCYOX1, PLEK, PMPCA, PRF1, PRKCE, PRKD2, RCE1, RET, REV3L, RXRB, SEMA4D, SFRP2, SLC12A1, ST3GAL4, TEC, TMX2, TPO, TUBD1, TUBE1, TXNRD2, TYK2, UTS2, VN1R1, WNT7A, WWOX, YARS1

Column: BRB3-15-e70857-s001.pdf-13-ITK
Genes (62): ADAM29, AGER, BAK1, C1RL, CCDC3, CD209, CDC25B, CEP41, CLCF1, CLCN2, CNGA1, CREBBP, CRISPLD2, CRTAM, DPP4, FCN1, FGFR1, GCK, GFM2, GLO1, H4C8, HFE, HSDL1, IL34, IMPDH1, INPP5A, IRAK4, LEPR, LIF, LYG1, MAP3K6, MPZ, NOD2, NOTCH4, OR52N4, PARP11, PARP2, PDE3B, PDGFB, PF4V1, PGLYRP1, PIK3R4, PLCD1, PLCL2, PPAT, PRSS57, PSMB11, PXDN, QSOX2, RBBP9, RDH14, SAE1, SLC12A8, SLC40A1, SLC41A2, SLC46A3, SLC67A1, SRD5A1, STKLD1, TF, TRIM69, TSPO2

Column: BRB3-15-e70857-s001.pdf-14-TRIM46
Genes (60): ALDH7A1, ANG, ASGR1, BIRC3, CACNA2D3, CELSR2, CILP, COL7A1, CTLA4, CYP24A1, DUSP6, EGLN3, ERP29, FBP1, FFAR2, GAS6, GSTP1, HCAR2, HIF1A, HNMT, HSD17B7, HYOU1, IL17D, ITPR3, KLHL26, KLRB1, MBOAT2, MFSD2A, MGST3, MPIG6B, NFATC4, NRBP1, NUCB2, OR2W3, PCSK6, PDE8B, PIK3R1, PLD2, PTPRG, PVR, PZP, QPCT, RDH11, ROCK2, SCARB1, SCN1B, SCUBE3, SERPINF1, SFTPB, SLC16A3, SLC22A16, STK40, TAS1R3, TIPARP, TLR6, TRIM41, TSTD2, TUBA1C, TXNDC9, UPP1

Column: BRB3-15-e70857-s001.pdf-15-AATK
Genes (60): ABCD2, ACACB, C4B, C6orf120, CCR2, CDK5R1, COL23A1, COL8A2, CYP17A1, CYP4F22, DST, EIF2AK1, ENDOG, EPDR1, FLT3, FPR1, FREM1, GPR183, HDAC7, HP, HSDL2, ICAM3, IDE, INSR, ITGA9, LAG3, LPL, LRRK1, MAP3K3, NAALAD2, NFAT5, NOG, PPARA, PRIM1, PSMG3, PTGR3, QSOX1, RARS2, RDH13, RSPRY1, SCN8A, SENP8, SERPINB1, SIK2, SLC15A2, SLC9A8, SPINK2, SRPK1, STAT5B, STK17A, STK31, STYX, THSD1, TNFRSF10C, TNIK, TRIM11, TRIM6, TRRAP, TUBA1B, UGCG

Column: BRB3-15-e70857-s001.pdf-16-MAP3K5
Genes (61): ADAMTS8, ADGRG1, AKR7A2, ALDH16A1, BPI, BRD2, CAPZA2, CCL3L1, CD5, CD72, COL24A1, CPT2, CRISP2, CTSF, DUSP3, ENG, ERBB2, ESM1, FBLN2, FKRP, GALE, GFM1, GGT5, GPR35, GSTM3, HEXA, HHAT, IL17RB, IL1RAP, IL2RB, IMPG2, ITGA1, JAG1, LGALS3, LIG1, LILRA1, LMNA, LTA, MGST2, MICAL3, NFATC3, NRXN1, P4HA1, PARM1, PCOLCE, PIK3CB, PKN2, PLCB1, PLOD1, PSMB3, ROR2, SCYL3, SGK2, SLC2A5, SLC9A9, TGFA, TNFSF4, TNXB, TP73, TXNDC12, ULK2

Column: BRB3-15-e70857-s001.pdf-17-DYRK1A
Genes (60): AAK1, ADORA3, AHR, APP, C5, CD244, CDK15, CNDP1, COL11A2, CRB2, CRHR2, CSF1, CWC27, DEFA4, FCGR3B, FMO5, GSTCD, GSTM1, HPSE, INPPL1, ISG15, KLF5, LDLR, LGALS3BP, LYN, LYZ, MADCAM1, MAP3K13, MMP14, MMP17, MMP9, MMRN1, MPL, NEGR1, NEK11, NOS2, NUP62, ORM1, P2RY2, PLK2, PMP22, PRLR, PRSS33, PSMA7, PTGES, PTPN23, PTPRF, PTPRU, PTX3, S1PR5, SLC6A9, SLK, SMPD1, THRB, TPH1, TPP1, TSHR, TULP2, TULP3, UGT2B28

Column: BRB3-15-e70857-s001.pdf-18-COL9A2
Genes (61): ADCY3, ADHFE1, AGA, ALDH8A1, AMH, BDH1, CA11, CACNA1C, CACNG8, CATSPER1, CDC42, CDC42BPB, CDK13, CDKN1A, CNOT6L, CXCL10, DDO, DDOST, DHFR2, DHRS3, FBXO45, FRRS1, FST, FYN, GAPDH, GP5, GPR153, IK, IL17RC, KSR1, LCN8, LMTK3, LRRC17, LTBP2, MGST1, MMP23B, MORC3, MPST, MRC2, MYO3B, PCSK7, PI3, PROCR, PSMB5, SCN2B, SEMG1, SF3B3, SIDT2, SLC16A13, SLC22A14, SLC22A17, SLC25A23, SLC5A5, SMAD3, STRADB, TECTA, TMIGD2, TNFRSF4, TRPM4, TSPEAR, UGGT1

Column: BRB3-15-e70857-s001.pdf-19-PCSK5
Genes (59): ACP2, ATP2A2, ATP2B1, BDH2, CD55, CLK2, CMKLR1, CMYA5, CR1L, CRAT, CYB5R5, DHRS4, ERAP1, FAAH, FAM3B, FCRL6, FGF9, GDF15, GGCX, GZMH, HSP90AB1, IGLL5, IGSF8, IL2RA, KCNN4, KCNS1, KDM1B, KIR2DS4, KLHL36, METAP1D, MMP11, MVD, NAT1, NOS3, NR3C2, NRP1, PDE2A, PDE4A, PLAU, PXK, RECQL, RPS6KL1, SBK1, SCUBE2, SEMA4B, SERPINC1, SHPK, SIRPB1, SLC16A6, SLC25A22, SLC2A10, SPINT1, SSH3, TNFRSF17, TRIM14, TRPV5, ULBP2, XYLT1, YARS2

Column: BRB3-15-e70857-s001.pdf-20-CALM3
Genes (62): ACVRL1, ADAM23, ADAM8, ADAMTS5, AKR1C4, ANGPT4, ANKK1, CAPN14, CCL23, CD274, CD83, CDC25A, CPQ, CTBS, CTSZ, CYB5R2, CYP26B1, DCLK2, DRD4, DUSP11, DUSP8, EIF4A1, EPHA4, ERBB3, FKBP11, GPLD1, GPR20, IDO1, IL12RB1, IL23A, ITGAL, KCNA6, KDM4A, KL, LPAR5, LTB4R2, METRN, NEK1, NFATC1, NKTR, PIGT, PIK3C2A, PIN1, PPIE, RARG, RNASEH1, SAMD1, SCGB3A1, SCN4A, SLC39A6, SLC43A2, SNRK, SULT1A2, TDP1, TGFBR3, TGM1, TREM1, TRIB3, TRIM27, UHMK1, WNK1, XBP1

Column: BRB3-15-e70857-s001.pdf-21-LRP8
Genes (61): ABCC10, ACVR1C, ADAMTS14, AGBL2, BIRC2, CAD, CCR3, CDC25C, CHID1, CISD1, DEAF1, DHRS12, DUOX2, ENDOD1, FBN1, FCGRT, FKBP1B, GALNT1, GGH, GGPS1, GYPC, GYPE, IARS2, ICOS, IL16, ITPR1, JUN, KLHL2, KLHL3, MGMT, MYDGF, NBL1, PLA2G7, PLGLB2, PLSCR2, PMEL, PPIA, PPWD1, PRKCSH, RAMP1, RNASET2, RNF135, RNF39, RXRA, SCNN1D, SLC12A4, SLC25A25, SLC25A36, SLC37A1, SLC4A11, SMC3, SSR2, ST3GAL2, STK39, TDP2, THNSL2, TRIM25, TRIO, TRPV1, VKORC1, ZAP70

Column: BRB3-15-e70857-s001.pdf-22-SLC10A1
Genes (60): ACACA, AIFM2, ALOX5, ANPEP, BMP3, CCL8, CCR8, CD207, CHRFAM7A, COL13A1, CR2, CSNK2A1, CTSG, CYP2J2, CYP4B1, CYP4F12, DHRS4L2, DPYD, FAM20A, FASN, FUCA2, GALNS, GDF10, GNPTG, GNS, GPR3, GRN, HDAC3, HSD3B7, IL18R1, IMPDH2, ITGA6, ITGB5, KLHL23, LTB4R, MAN2B1, MAP3K7, MBTPS1, MICAL2, MSLN, OR52K2, PARP4, PDXDC1, PLXNB1, PRKD3, PTPRS, PYROXD1, RIOK3, RIPK4, SERPINA1, SLC12A7, SLC25A26, SPOCK2, SPSB2, STK32B, TGM3, TNFRSF9, TRIM36, UQCRC2, VASH1

Column: BRB3-15-e70857-s001.pdf-23-NTNG1
Genes (59): ADAM15, AKR7A3, ALDH18A1, ANGPT2, BCL2L2, BRSK1, C1QB, CACNA2D4, CAMK1D, CAPNS1, COL9A3, CSF3R, CSNK1D, DPEP3, DPP9, DUT, EDN3, EMID1, F5, FCGBP, FKBP15, GNAS, GPR135, GPR83, HSPB1, IGF2, IL12A, IL4R, INPP5K, ITLN1, JAK2, LMAN1, LY75, MRGPRE, MTR, NEIL3, NR1H3, NR4A1, OGA, PDGFD, PDK2, PDK4, PI16, POLR1C, PSAP, RFPL4A, RIPK1, SLC25A17, SLC25A24, SNAP29, SPRYD7, SUMF1, TBCK, TEK, TFRC, TMX3, TPSB2, TRIM9, TXNDC16

Column: BRB3-15-e70857-s001.pdf-24-SLC7A11
Genes (62): A1BG, ADORA2A, AGBL3, AKR1C3, ALB, ALOX15, APH1B, BCAT1, C1QC, C4BPA, CACNA1E, CACNA2D2, CD34, CD82, CDKL1, CGREF1, CHEK1, CHRNE, CNP, CRELD2, CRHBP, CXCR5, CYP21A2, FGR, FSD1, GLRX3, GPR162, HCN3, HLA-C, HPD, HTR3A, ICAM2, IFI30, KCNMA1, LAD1, LAMC3, LCAT, MAN2A1, MAPK12, NCOR2, PARP8, PCYOX1L, PDCD4, PIGF, PIK3CG, PLA2G12A, PROC, PSMA2, PSMA5, PTPN18, SCUBE1, SDC4, SELPLG, SLC16A14, SLC7A9, SMO, TRIM26, TRIM4, VAMP8, VIPR2, XCR1, ZP3

Column: BRB3-15-e70857-s001.pdf-25-SIK3
Genes (62): ADAMDEC1, AGGF1, AHCYL2, AZU1, BLK, BMP2, CACNB4, CD14, CD22, CD80, CDNF, COL10A1, CR1, DPP8, DYRK4, EDN1, EFNA5, EGFL8, ENDOU, EPHA10, FEN1, GUCY2C, HPGD, ITGB8, ITIH1, KIR3DL2, LRRN3, LTBP4, MALT1, METAP2, NAGLU, NEK2, PASK, PECR, PI4KA, PLXNC1, PRSS50, PSPN, PTGR2, RPN1, RXFP2, RYR1, SCG5, SFRP5, SLC22A4, SLC25A12, SLC9A3, SORD, SSC5D, STAT6, STK3, STK32C, SYK, TLR4, TMED1, TMPRSS11E, TNFRSF10A, TNFRSF19, TRPC6, TSPO, TUBB4A, VIPR1

Column: BRB3-15-e70857-s001.pdf-26-SIRPA
Genes (61): ABL1, ACVR1B, CA13, CA8, CD81, CELSR1, CXCL5, CYP2R1, DBF4, DCK, EFEMP2, EIF4E, EPHA1, FGFBP3, GANC, GSK3B, GSS, GZMK, HCK, HLA-B, IL17B, KCNQ4, KISS1R, LAMP3, LINGO2, LIPN, MAST4, MFNG, MTAP, MYLK4, NDFIP1, NEK10, NOTCH1, OPN1SW, P2RX5, P4HB, PAK6, PDE9A, PLTP, POLB, PPIG, PSMA8, RETN, RLN2, SCPEP1, SDF2, SGPL1, SLC12A6, SLC6A12, SLC7A10, SMPD3, STAT1, STAT5A, TIE1, TMEM9B, TNFRSF10B, TNFRSF25, TRIM58, TRPM6, TXNRD3, ZRANB2

Column: BRB3-15-e70857-s001.pdf-27-P2RY14
Genes (62): ADAMTS4, ADK, ANGEL1, ATP13A2, ATRN, CAMKK1, CCRL2, CD226, CD93, CLSTN1, COL6A2, CSF1R, FGF22, FXYD2, FZD4, GPRC5D, H3-3A, HBEGF, HNRNPUL2, ICAM1, IMPA2, ITGA7, ITGAX, KBTBD8, KCNE1, KCNH8, KCNK13, KIF11, KIT, KLHL5, KLHL6, LEAP2, LILRB1, LMLN, MAPK14, NAXE, NEK6, PDXK, PELO, PIGK, PKD2L2, PLIN2, PLK3, PPM1B, PTPN12, PTPRM, PTPRN, PYGL, RAMP3, RIOK2, SERPINH1, SLC25A30, SLC37A4, SRC, STIM2, STK38L, TG, TOR2A, TUBB2A, TYMP, VSIR, XPNPEP1

Column: BRB3-15-e70857-s001.pdf-28-ITGB3
Genes (60): ABCD3, ANGEL2, AOC2, ARSA, C1QA, CCND3, CDA, CHI3L1, CHRNA2, CHST11, CHST13, CILK1, CSNK1A1, CTDSP1, CTSB, DAGLA, DAPK1, DERL1, DLD, EDEM2, EXTL2, FBLN5, FFAR3, GBA1, GPR146, H3-3B, HLCS, HPGDS, HYAL3, INHBB, JAM2, KCNAB2, LGALS9, MDM4, MFAP1, MUC16, NTSR1, NUCB1, OR52K1, PDE6B, PI4KB, PLA2G15, PODN, PRR29, PRR4, PSMB9, PTGFRN, PTGR1, PTGS2, RARA, ROR1, SERPINE2, SLC6A6, SLC7A7, SPNS3, ST3GAL1, TNF, TRIB2, TXNRD1, WNT5B

Column: BRB3-15-e70857-s001.pdf-29-PSMB6
Genes (60): ABCD4, ADRA2A, ALOX12, BTN3A1, CCNH, CD63, CD68, CDK17, CDK19, CES1, CES2, CPD, CRISP3, CXCR4, DHRS1, DNMT3A, ECM1, EPOR, F2R, FDPS, GABBR1, GLB1, GMPR, GUCY1B1, GUSB, H4C12, HAGH, HAS3, HPX, IFNGR2, IGSF11, INSL3, ITGAV, KCNA5, LEP, LPAR3, MASP2, MCHR1, MORC2, PDE7B, PSMA6, PTGDR2, PTGIR, PXDNL, RANBP9, RNASEL, RNLS, RPS6KB1, SCGB1C1, SIRT3, SLC18B1, SLC25A27, SLC25A34, SPINT2, STK11, TACR2, TPSD1, TRIM62, UQCC3, WEE1

Column: BRB3-15-e70857-s001.pdf-30-PSENEN
Genes (60): ABCA6, ALDH3B1, CACNA1I, CATSPER2, CDC42BPA, CHGB, CLEC3B, CREG1, CYP2E1, FPGS, FSTL3, FUCA1, FZD3, GAD1, GP9, GPI, GRIK1, GSTO2, H4C5, HCAR3, HDAC9, ICOSLG, IGFBP4, ITFG2, KBTBD2, KCNG1, KLRC1, LGR4, LILRA2, MC1R, MCCC2, MMP24, MSR1, NELL2, NFATC2, NLK, PARP14, PARP3, PCOLCE2, PEBP4, PIK3C3, PKDREJ, PLAUR, PLK4, PRG4, PRKCI, PRKD1, PRNP, PRPSAP1, RNASE6, RNF31, RPS6KA4, SIGLEC7, SLAMF6, SLC25A4, SPON2, STK25, STX1A, TNFRSF14, TSG101

Column: BRB3-15-e70857-s001.pdf-31-PAK2
Genes (58): ABCC3, ADGRE2, ANTXR2, CA6, CACHD1, CD86, CFH, CLK4, CPAMD8, CTSE, CYB5R4, CYTL1, DNMT1, DUSP4, EBPL, EPHB3, EPHX1, FCGR3A, FGF17, FLT3LG, FPR2, GABRD, GZMM, ITGAE, KCNK5, MPZL3, MS4A1, P2RY6, PAM, PDK1, PLA2G6, PON2, PREPL, PRKCD, PRKCZ, PTGFR, SCD5, SGK3, SLC25A13, SLC25A41, SLC28A3, SLC44A1, SLC5A3, SLC6A16, SLC9A5, SLC9D1, SMCHD1, SMPD2, ST14, SUCNR1, SYNJ1, TAFA1, TARS1, TGM2, TNFRSF10D, TNFRSF1A, TRIM5, TXNL1

Column: BRB3-15-e70857-s001.pdf-32-KCNQ1
Genes (61): ALDH5A1, AMD1, ANGPTL6, B2M, BMP6, BOK, BTN3A2, CD1D, CD300A, CHL1, CLEC11A, COQ8A, CPA5, CPM, CTSC, CYP20A1, CYP3A5, CYP46A1, CYP4F3, DUSP19, FLT4, FLVCR1, GPR142, HDAC2, HSPH1, IFIT1, IGFBP7, IL15RA, IL18, IL33R, INPP5E, KCNQ5, KLRC2, LILRB4, MAK, MARK3, MCOLN1, MOK, NCOR2, NISCH, NUAK1, OVCH1, PGLYRP2, PRKAB1, PRKCH, PRSS53, PTPN6, RAD51, RNF123, RPS6KA5, RTN4RL1, RYR2, S1PR4, SDR42E1, SERPINE1, SLC25A10, SLC5A9, STYK1, THBD, TRPM2, VIT

Column: BRB3-15-e70857-s001.pdf-33-KCNN3
Genes (62): ABI3BP, ADAMTS1, ARSG, ASIC1, ATG4B, ATP1B3, BCL2L14, BSG, CD151, CD164L2, CD84, CYP2U1, DUSP12, EARS2, EFTUD2, FBLN1, FCER2, FGF2, FN1, GFPT1, GPA33, HMGB1, HNRNPUL1, IFNAR1, IL1R1, ITGA4, ITGA5, KHK, MAN2B2, MAP4K1, MAST3, MMRN2, MTMR7, NR1D2, OR2B6, P2RY13, PKN1, PLAT, PLSCR1, PM20D1, POGLUT1, PPIH, PRSS36, PSMA4, PTBP1, PTPRK, RIPK2, RYK, SCNN1A, SERPINB8, SIGLEC6, SIK1, SLC18A1, SLC25A32, SLC25A46, SLC4A4, SPACA3, SPRYD4, SPSB1, TAF15, TGFB1, TMPRSS9

Column: BRB3-15-e70857-s001.pdf-34-TCN2
Genes (60): AGRN, AIMP1, ASH2L, BGLAP, CACNG6, CBLN3, CCL2, CCNB1, CD164, CD302, CD3D, CDC42BPG, CRIM1, CROT, CTSD, CXCL9, DAGLB, DCT, DHRS7, DMPK, DNAJA1, DUSP22, EFNA4, ELANE, ELAVL1, FAM3C, GAN, GFER, GSN, H1-0, HSD17B1, IFNG, IL20RB, LAMP1, LRRC4B, MTOR, MUC4, PARP12, PGGT1B, PIP5K1A, PLAA, PLCG2, PPARG, PRKCQ, PRPSAP2, PSMD14, PTGS1, RARB, SLC25A11, SLC2A6, SLC37A2, SLC7A5, SLCO3A1, THBS4, TLK1, TMED9, TNFAIP6, TRIM21, TSSK4, TXN2

Column: BRB3-15-e70857-s001.pdf-35-LY96
Genes (60): ACKR1, ACVR2A, ADORA2B, ATM, BACE1, BCL2L13, BMP1, BOLA3, BRD3, C4BPB, CARM1, CASP1, CD7, COCH, CSNK1G2, CTSO, EDAR, EPAS1, ERCC5, FDFT1, GAK, GMPR2, GRIN3A, GSR, H4C16, HABP4, HHIPL1, IGFBP6, IL15, KLRK1, LILRB5, LIMK1, MANF, MAP3K14, MAP3K2, MAP4K2, MME, NR3C1, OLFM2, PDIA3, PHKG1, PLD1, PMS2, PODNL1, PRADC1, PTPRO, SLC29A1, SLC46A2, SLC6A13, SPNS1, SPNS2, STK36, TAPBPL, TEX101, TKT, TNFRSF13B, TPCN2, TRPV4, UBE2N, UCP3

Column: BRB3-15-e70857-s001.pdf-37-HMMR
Genes (60): ABCA7, ABCC2, ABCC5, ADGRL1, AURKB, AURKC, BST2, CAPN10, CD27, CD28, CD320, CEL, CHST8, CIT, CPT1B, CST7, CTSH, DCXR, FCRL3, FLRT1, GPBAR1, GPC1, GPRC5B, GZMB, HTRA2, IL32, INPP5B, ITFG1, KCNJ12, KRT18, LAP3, LIPA, LTA4H, LTBP1, MAG, MAP2K5, MATK, MKNK1, NID2, NQO2, P2RY11, PAK4, PGBD1, PLA2G4B, PPIB, PROK2, PSKH1, PTK2B, RBKS, RLN1, SMPDL3B, TAC3, TGFB3, TK1, TMED10, TNFRSF18, TSSK3, TUBB, TUFT1, VCP

Column: BRB3-15-e70857-s001.pdf-38-BPHL
Genes (62): ACLY, ATP7B, BAX, CA2, CCNE1, CD300LD, CD33, CD6, CDK14, CDK8, CELSR3, CHRNA10, DNAJB11, DNPEP, GALC, GPNMB, GSTZ1, HIPK3, HLA-G, HNRNPU, HPN, IGLL1, IL11RA, IL21R, ITGAD, KCNAB1, KLHL17, KLHL32, KLK1, LAMB3, LATS2, MARK4, MARS2, MIPEP, MLX, MUC6, NPBWR1, NQO1, P2RX7, PARP15, PARP16, PF4, PNMT, RNPEPL1, S100A12, SARAF, SERPINI1, SLC25A37, SLC3A2, SLC4A10, SLC4A5, SMG1, STK24, THBS1, THRA, TMPRSS3, TOP2B, TP63, TRIM10, TWSG1, VIM, VRK1

Column: BRB3-15-e70857-s001.pdf-39-DAPK2
Genes (60): ABCC4, ABCF1, ACP6, ADAM11, ALDH1A2, ANXA2, APOD, BMP8B, BOLA1, BRPF3, CACNA1D, CACNB1, CALM2, CCL28, CD2, CDC7, CDCP1, CLCN6, COL4A3, COXFA4, CSNK1G1, CTSK, DHRS9, DNASE1, EGLN1, EMILIN1, ENPP5, FCGR2C, GPR141, GPR42, HLA-DRA, HRH1, IFNGR1, JAML, LIPH, LRG1, LRRK2, MAP2K4, MAP3K11, MAPK7, MAPK8, NR1D1, NT5E, OR13A1, PARP1, PDE6C, PEPD, PLK1, RBCK1, SGSH, SLC18A2, SLC6A19, SLPI, TAB1, TGFBR2, TNFRSF21, TST, TUSC3, USP47, XCL2

Column: BRB3-15-e70857-s001.pdf-40-SIRT2
Genes (62): ACRBP, ADAM9, AIFM3, ARNT, ASIC3, ATF1, CAPN3, CASP9, CD1B, CD9, CETP, CLCN1, CSAD, CSNK1A1L, CYP27B1, DDR1, DPP7, DUSP5, DYRK1B, ENPP2, ERN1, FCER1A, FKBP2, FNTA, GRK7, GRM2, GSTT1, HGF, HMOX1, IL24, ITGB4, ITIH3, ITLN2, KCNA2, KCNT1, LAMB2, LGALS8, LTB, MAPK6, NDOR1, NECTIN3, NPTX2, NUP210, OMG, PDE5A, PLA2G2C, PRCP, PRRT3, PTPRC, RNASE2, SERPINB2, SLC17A5, SLC2A11, SLC4A1, SLC5A11, SQLE, SSR1, TNFAIP2, TNFSF10, TRIM16, VDR, VWA5A

Column: BRB3-15-e70857-s001.pdf-41-NLRP3
Genes (59): ABCA13, ALOX15B, AMPD3, ATP2A1, ATP2B2, AURKA, AXIN2, BTNL8, CCL3, CCL4, CCL5, CD79B, CDC14A, CHAD, CHEK2, CYB5R3, DPEP2, ECRG4, ENHO, ENTPD6, EREG, GDF9, GSTK1, GUCY2D, HLA-DRB5, ITGB1, KCNAB3, KEAP1, LDHA, LY86, MCAM, MFSD12, MGAM, NCR3, NUP153, ORM2, OVGP1, PAK1, PARP6, PIK3CD, PLCB3, PPIL3, PYGB, SEMA3C, SGK1, SLC12A9, SLC25A16, SLC25A3, SPEG, STAT3, TAP1, TESK1, TNK2, TNKS2, TPSAB1, TRIM17, UMPS, WNK2, XPNPEP3

Column: BRB3-15-e70857-s001.pdf-42-FCGR2A
Genes (60): ABAT, ABCA3, APRT, ATP2C1, AXL, C5AR1, CAPN8, CCN2, CCR7, CD160, CDK20, CDK6, COL19A1, COL6A3, CPT1C, CPXM1, CYSLTR2, DNASE1L2, F2RL3, FLVCR2, GART, HSPA1B, HVCN1, IL1R2, ILK, ITIH4, KCNG2, KYNU, MAP3K12, MARK2, MCOLN2, MGP, MITF, NEK7, NUAK2, OAS1, OXNAD1, PCCB, PDE7A, POR, PPARD, PRKCA, PTK6, PTPN7, RANBP10, SCN3A, SERPINF2, SLC5A10, SLC7A6, TBXA2R, TFF3, TRAP1, TRIM34, TRIM68, TRPC3, TSTD1, TUBA1A, TUBA4A, TUBB1, UBA6

Column: BRB3-15-e70857-s001.pdf-43-ACP1
Genes (60): ABHD12, AGRP, ALDH4A1, AOAH, APEX1, APOA2, APOBEC3A, ATP13A4, ATR, BTNL9, CACNA1H, CASP10, CCL4L2, CCNA1, CCNE2, CYB5D2, DUSP16, ECE1, EEF2, ESR1, FFAR4, GALK1, GCLC, GGT7, GPX2, GSTA4, HTRA3, IL7, INPP5D, IRAK2, LIPM, MTCH1, NEK4, NPTN, NR1I3, NRBP2, PAOX, PDE4D, PIK3C2B, PIM1, PPBP, PPIL4, PPP1CA, PTPN4, PYGM, RELT, RORC, S100A9, S1PR2, SELL, SEMA3A, SLAMF7, SLC19A1, SLC25A44, SLC2A12, SPOCK1, TGFBR1, TNFSF8, TUBB2B, WNT11

Column: BRB3-15-e70857-s001.pdf-44-ADCY7
Genes (62): ABL2, ACTN1, ADGRG3, ADM, AKT2, ATG4C, BACE2, BTN2A2, CCND1, CD1A, CD3E, CD48, CLU, CNGA4, CPA3, DHFR, DRAXIN, EXOG, FKBP1A, GABRR2, GBA2, GMNN, GPR132, H1-4, HSPA5, IGF1R, IKBKB, IL17RA, IL17RE, KLHL30, KRT8, LYPD5, MAPK9, MAST2, MBOAT4, MGAT4A, NEK9, OLR1, P2RX1, P4HTM, PLGLB1, PRP4K, PRSS23, PRTN3, PSEN2, PTK7, PTPRA, RABGGTA, RHAG, RPN2, RPS6KC1, SECTM1, SERPINI2, SIGLEC11, SIGLEC12, SLC22A5, SLC75A1, STK10, STK38, UPK3A, VCAN, WFIKKN1

Column: BRB3-15-e70857-s001.pdf-45-TRIB1
Genes (61): ABHD16A, ADAMTS2, APAF1, AURKAIP1, BCR, CA4, CACNB2, CALM1, CAPN11, CASP5, CCR5, CD300LB, CDK12, CTSA, EPB42, EPHB1, FCGR2B, FPR3, GLP1R, GLUL, GPR88, GPX7, GREM2, GRK5, HDAC10, HKDC1, HRAS, ITGA2B, JAM3, KCNA3, LGR6, LRRC4, NRG4, NTN4, OCLN, PDGFC, PINK1, PKD2L1, PREP, PTPN1, RB1, RGS12, RTN4R, S100A8, SFRP1, SFTPD, SLC16A7, SLC67A2, STK17B, SV2B, SYNJ2, TIMP2, TLR1, TLR2, TM2D1, TM4SF1, TP53, VAMP1, VEGFB, VMO1, VSIG2

Column: BRB3-15-e70857-s001.pdf-46-PDE6G
Genes (60): ABCG1, ACVR2B, ARSB, BCL2, BCL2L1, CCN6, CD300LF, CD44, CDK2, COL4A1, CPT1A, CSF2RB, CXCL16, CYP2S1, CYP51A1, DUSP1, DUSP10, EIF2AK2, FCRLA, FGFR2, FKBP5, FOLR3, GLIPR1L1, GPR27, GRIK4, HTRA4, IL18BP, KCNK17, KLHL27, KLRD1, MAN1B1, MERTK, NFKBIA, NMT1, NPC1, NR2F6, NTN1, OR7D2, PLCH1, PPIL2, PSMB10, PSMB7, PTPDC1, PTPRE, RASGRP3, RRM1, SERPING1, SRD5A3, SRGN, SSTR3, SV2A, THBS2, TMX4, TNFRSF12A, TRPM7, TXNDC11, UCHL3, VAMP2, VSTM1, WNT16

Column: BRB3-15-e70857-s001.pdf-47-TUBB6
Genes (61): ABCB1, ADA2, ADAMTS6, ADAMTSL4, ADORA1, AQP1, ATP1B1, BAMBI, BRCA1, BRSK2, BTN2A1, CCNT1, CD180, CDK11A, CDK7, CES4A, CHMP1A, CNTNAP3, COL15A1, CRTAP, DGAT1, DNAJC10, EHMT1, FER, FKTN, FURIN, GFOD2, GPR157, GSTM5, H6PD, IGFBP2, IL10RB, IL4I1, KALRN, KCNH3, KCNJ14, MAP2K1, MAST1, MCL1, MMP23B, NAAA, NFKB1, NLGN2, OLFML2B, PIP4K2C, PLBD1, PLCH2, PRL, RNASE3, RORA, S1PR3, SERPINB9, SLC16A4, SLC17A9, SLC22A31, SLC27A1, SLC37A3, SULF2, THOP1, TNFRSF11A, TXK

Column: BRB3-15-e70857-s001.pdf-48-ABCF3
Genes (59): ABCF2, APOBEC3G, APOL1, APOM, C8G, CACNA1A, CCR4, CHUK, CKLF, CNTF, COL18A1, COQ6, CSNK1E, CSNK2A2, CXCL6, CYP2D6, EVI2B, F13A1, GAA, GBE1, GPD2, GPR55, GRK3, H3C10, HLA-DPB1, ICMT, IL10, IL5RA, ITIH2, LCK, LILRA4, LOXL3, MMP25, MMP28, MST1, MTRR, NAGA, NEU1, OAT, OXER1, P2RX4, PDE1B, PPIF, PTAFR, RSPO4, SCARA5, SIGLEC10, SLC15A3, SLC22A3, SLC25A15, SLC25A42, SLC29A3, SLC2A8, SLC7A8, SPHK1, TCN1, TPCN1, TRIM22, TUBG2

Column: BRB3-15-e70857-s001.pdf-49-CHRNB2
Genes (61): ADAMTS13, ADRB2, AHCYL1, ATP2B4, BBS2, BTNL3, C2, CA3, CD36, CD46, CHADL, COL5A3, COMTD1, CYB5R1, CYP4F2, DEFA3, DGCR6, DMKN, DSTYK, EGLN2, ERMAP, ERO1A, FCGR1A, GH1, GPR25, GPR68, GRIN2C, GRK4, IGF2R, KCNC4, KIR2DL4, KIR3DL1, LAMA5, LPAR6, LRP1, M6PR, MAP4K3, MAPKAPK3, MINPP1, MMP1, NPEPPS, PDIA4, PLBD2, PTP4A2, RELB, S100B, SCYL2, SLAMF1, SLC25A28, SLCO4A1, SOAT2, STYXL1, TERT, TNFSF12, TNFSF13B, TP53I3, VKORC1L1, VPREB1, WNT10B, YWHAG, ZRANB3

Column: BRB3-15-e70857-s001.pdf-50-SEPP1
Genes (62): ABCA2, ADCY5, BMP2K, BMP8A, C3, CASP2, CASP8, CD4, CDK4, COL26A1, CRY2, CRYZ, CXCL1, CYP27A1, DCPS, DHCR7, DHRS7B, EBI3, ENTPD1, F11R, F12, FAM20C, GP1BA, GPC2, GPR18, GPR85, GSTM2, GYPA, HDGF, HSP90AA1, ITM2B, LDHB, LGALS1, LPCAT3, MBOAT1, MKNK2, MTMR4, NCSTN, POLE, POLR2C, PPIL6, PPT1, REG4, RNASE1, RPS6KA1, SELP, SENP7, SERPIND1, SHISA2, SLC24A1, SLC25A1, SLC25A39, SLC45A3, SLC4A7, SPRYD3, SPX, TMPRSS13, TRIM35, TRIM39, TRPM5, UBA2, UCHL1

Column: BRB3-15-e70857-s001.pdf-51-GDF11
Genes (26): ADCY10, AEBP1, AKR1C1, ALPL, COL5A2, CXCL8, CYP4V2, EP300, GANAB, GRIK3, HLA-DPA1, HSD11B2, IL12RB2, IVNS1ABP, LMTK2, MCOLN3, OR6N1, P3H1, PEAK1, PTPN2, SULT1A1, SULT2B1, TESK2, TXNDC5, VCAM1, YBX1

Column: BRB3-15-e70857-s001.pdf-52-Druggable_gene
Genes (61): ADAM15, ADAMTS19, ADRB1, ALDH2, CARM1, CCR2, CD5, CDK1, CDKN1A, CHST10, COL19A1, CYB5R1, CYP4V2, DNMT1, DYRK1A, ERP29, ERP44, F11, FAM234A, FGF2, FURIN, GPR151, GRK5, GUCY1A2, HLA-DPA1, HSD17B12, HTR1B, IMPDH1, INPP5K, KCNH1, KLHL35, MAPKAPK5, MAT1A, MIPEP, MMP15, MMP3, MSMP, NEK3, NMB, NPC1, OR5L2, PARP4, PDE3A, PI4K2B, PROCR, PTGDR, PTPN3, RARS1, RIOK1, SERPINA3, SHARPIN, SIAE, SLC16A12, SLC18A2, SLC4A8, SLC7A11, SSC5D, THSD1, TSHR, VEGFB, VSIG2

Column: BRB3-15-e70857-s001.pdf-53-TLR1
Genes (63): ABCA5, ACP3, ALDH18A1, ATP4B, BMP1, C5AR1, CACNB4, CARTPT, CD226, CDK18, CNTNAP3, COQ8B, CSNK1G3, CTSW, CTSZ, CYP2C18, EMILIN2, ERAP2, ESRRB, F7, FRK, FSD2, GGT1, GPI, GSTM1, HAPLN4, HILPDA, HSD17B11, IAPP, IMPG1, KAT2B, LAMC1, LIMK2, MASP2, MATN2, MBNL1, MLYCD, MMP9, MUC1, NAGLU, NEK6, OGA, OR3A1, OR51Q1, PDE8A, PDGFRL, PDPK1, PDYN, PMS2, POMK, PROS1, PSKH1, PTPRZ1, PXDNL, RARG, RHD, RRM2B, TEX14, THBD, TRPC6, UBA2, WNT2, WNT7B

Column: BRB3-15-e70857-s001.pdf-54-OR7E22P
Genes (62): ADAM23, ADAM32, ADAMTS2, ALOX12, ARSJ, AVPR1A, BCAN, BRCA1, CA6, CACNA2D3, CDKL3, COL9A2, CRTAP, CTSC, CYP26C1, CYP7A1, DAO, DHODH, EPHX2, FFAR4, FLRT2, GIPR, GPHA2, GPR75, GRM4, IFNA17, IFNA8, IL6, INHBB, IRAK3, ITM2B, KAZALD1, KCNJ10, KLHL12, LEP, LGALS9, LIPC, MAP3K5, MFSD11, NCAM1, NRG3, NUCB2, OR2T29, OR2T5, OR8B8, OXTR, PDE11A, PDF, PIK3C2A, PIK3CD, PROC, PTPN2, RIPK4, RPS6KA4, SIRT1, SLC47A2, SPSB1, STYK1, SULF1, TPO, VIPR1, WNT2B

Column: BRB3-15-e70857-s001.pdf-55-NFAT5
Genes (61): ADAMTS16, ADAMTSL1, ADGRG1, ADGRL4, ALOX5AP, ANGPTL7, ANXA1, BCHE, BMPR1A, CAPZA1, CD177, CD1E, CD300A, CD58, CD93, CDC42, CGREF1, CLCN3, COL12A1, COL2A1, COL5A3, CYP4F2, DHFR2, ENPP3, EPHB2, F2, FLVCR2, GAD1, GRM1, HPX, IL17C, INPP5E, LARS1, LARS2, LGR5, MAP2K6, MARK3, NLGN2, NME9, NODAL, NPR3, NTRK1, OR52E2, PDE4D, PLAU, POSTN, PTK2, REN, SLC15A5, SLC16A9, SLC4A10, SMN2, SMR3A, TDP1, TGFB1, TINAG, TNFSF12, TNR, TUBB3, WNT4, ZC3HAV1

Column: BRB3-15-e70857-s001.pdf-56-TMPRSS4
Genes (64): ACKR2, ADAMTS10, ADH1A, AGPAT2, AGTPBP1, AKR1D1, ALDH1L1, AMBN, ATR, ATRAID, ATRN, BCAT1, CAPZA2, CDK3, CHST12, CILP2, CLEC10A, CNGB1, DRD5, DUSP6, ERAP1, FKBP7, GAPDH, GLIPR1L1, GMPR, GSTM3, IL2, IMPA1, KCNK17, LAMB4, LCN8, LRRN3, LTB4R2, MC4R, MOS, MRGPRD, MYT1, NGFR, NME8, NR1H3, OR10AD1, OR4C12, OR4D1, OR56A3, OTOA, P2RY12, PLBD2, POGLUT1, PTPDC1, PTPN21, RNGTT, RTN4, SFRP1, SIRPG, SLC16A5, SLC5A6, SSTR4, ST3GAL4, TAOK2, TIMP3, TXNDC2, VAMP8, WDR5, WNT5B

Column: BRB3-15-e70857-s001.pdf-57-GSTM2
Genes (63): ABCB6, ACKR1, AKR7A3, ALDH5A1, AOAH, ATP2C1, ATP2C2, AURKA, CAMK2D, CASP3, CD52, CDKL1, CHRNB1, CLUL1, CNGA1, COL3A1, CTSA, DKKL1, EDEM2, FCN2, GABRB3, GALNS, GPR161, HHATL, HTR1E, HTR3A, HTRA3, HYAL3, JAM3, KITLG, LCN9, LRPAP1, LTBP1, MAP3K1, MORC3, MPI, NELL1, NPY1R, NTN4, PHKG2, PLCB4, PLCXD2, PMPCA, PNP, PSEN2, PSMB7, PTGFR, RFPL3, RHCE, S1PR5, SCN1A, SDR16C5, SLC19A3, SLC29A2, SLC29A3, SLC46A3, SPP1, ST6GAL1, SULT2B1, TAF1A, TAOK3, TPCN1, TSSK6

Column: BRB3-15-e70857-s001.pdf-58-CAMKV
Genes (62): AZIN1, BLMH, C5AR2, CD248, CD6, CD7, CLPS, CP, CPA6, CXCL9, CYP20A1, CYP26A1, DAGLA, FAAH, FKBP2, FLT1, GPC5, GPR27, HAO2, HPR, IL31RA, INSL5, ITGB6, KALRN, KCNJ9, KIR2DL4, KLHL22, KLHL25, LILRA4, LPAR1, LRRC4B, MAN2C1, MAP2K7, MAP4K2, MAPKAPK2, MECR, NEK1, NQO2, OLFM2, OPRL1, OR1F1, OR2AK2, PLK5, PRPS1L1, PTPN1, RARS2, RNF123, SEMA3F, SLC25A19, SLC25A4, SLC25A46, SLC4A3, SOD3, SPINK4, SPNS3, TESK1, TFF2, TLL2, TNFRSF4, TNFSF13B, TUBA3E, VAMP1

Column: BRB3-15-e70857-s001.pdf-59-REG3A
Genes (62): ANGPTL4, BMP4, BPIFB4, CALU, CAMK1D, CAMK2B, CBLN4, CCR6, CDC14A, CDC42BPA, CDH13, CDK4, CLEC14A, COMT, CPA1, CPAMD8, DEFA6, DNASE1, DSCAM, EWSR1, FAT3, FGL2, GLRA3, HDAC10, HIF1A, HPGDS, HPSE, IBSP, IGFBP3, JAG1, KCNJ6, KCNK15, KLHL24, KSR1, MAP4K5, OBP2A, OR10A5, OR1D5, OR1J4, OR52E6, PI15, PI4K2A, PRSS22, RNASEH1, RSPO3, SCGB1A1, SCYL3, SEMA4D, SERPINE1, SLAMF8, SLC12A5, SLC25A20, SLC25A33, SLC61A1, SLC7A2, SSTR2, STAT6, TM4SF1, TMPRSS11D, TREM1, USP8, WARS1
